Paper: PMC9708572
Source: Rummagene, which extracts columns of genes from supplementary tables. Genes are given as human symbols even where the study used another organism, and not in the table's order.

Column: 41379_2022_Article_1143.nxml--MSI
Caption: for molecular analysis. The mutational profiles and copy number variations are summarized in Table **2**  Pathogenic/likely pathogenic mutations and gene copy-number variations identified in pancreatic ITPN and associated invasive carcinomaFGFR1LOHGainNOTCH1AmplnoneNTRK1TP53MDM2STK11LOH + gainFGFR3CCND3MAXHom del
Genes (17): APC, ARID2, ASXL1, BRAF, BRCA2, EP300, KRAS, PALB2, PBRM1, POLE, RB1, RNF43, RUNX1, SIL1, SMAD4, STK11, TP53

Column: 41379_2022_Article_1143.nxml--Unnamed_8
Genes (19): AKT2, APC, CCND3, CCNE1, ERBB2, FGFR1, FGFR3, FGFR4, JAK3, MAX, MDM2, NOTCH1, NOTCH3, NOTCH4, NTRK1, RAD50, STAT3, STK11, TP53

Column: 41379_2022_Article_1143.nxml--Unnamed_9
Genes (9): CCND3, FGFR1, FGFR3, MAX, MDM2, NOTCH1, NTRK1, STK11, TP53

Column: 41379_2022_Article_1143.nxml--Involved_genes
Genes (8): FGFR2, HSD17B4, LMNA, P3H4, RB1, RET, SYCP1, TRIM24

Column: 41379_2022_Article_1143.nxml--Type_of_alteration
Genes (5): C14orf93, HSD17B4, RB1, RET, SYCP1
